Paper: PMC10040680
Gene lists read by software from the paper's tables and supplementary files (Rummagene). Names were converted to human gene symbols, whatever the organism studied; row order is not kept.

Column: DataSheet_1.xlsx-Table_S1-Unnamed_1
Caption: survival outcomes was explored. The flow diagram of the study design was shown in **Supplementary Figure S1**  Click here for additional data file
Genes (7): CD68 CD4 FOXP3 CD274 CD163 NCAM1 CD8A
